Paper: PMC7804277
Source: Rummagene, which extracts columns of genes from supplementary tables. Genes are given as human symbols even where the study used another organism, and not in the table's order.

Column: 41467_2020_20448_MOESM7_ESM.xlsx-Turquoise_module-Turquoise_module_genes
Caption: ATP1B1, SLC8A1, ATP2A2, RYR2, PLN, CASQ2, TRDN, AGTR1, EDNRA, BMP2, and FOXP2 (Supplementary Data **5**)  Supplementary Data 5
Genes (123): ABCB1, ABCB11, ADIPOQ, ADORA3, AGL, AHR, AKR1D1, ALDH1A1, ALDOA, ANKRD1, ANXA8, AOAH, APOD, ARG1, ARG2, ARNT, BCL2L1, BPGM, BSND, C8A, CA12, CALB1, CALU, CAPN3, CASQ1, CBS, CCT6A, CD247, CD5, CD63, CD86, CDKL2, CLCN3, CLIC1, CLIC6, CRYBA1, CX3CR1, CYP4B1, DHRS4, EIF2AK2, EIF3I, EPO, FAS, FMO3, FSHB, GNB5, GPATCH4, GSTM2, HAS2, HNRNPC, HP, HRH3, IGF1, IGLL1, IL15, INMT, IQGAP2, ITGB3, ITIH4, JPH1, KCNB1, KCNB2, KCND2, KCNJ2, KCNJ8, KITLG, LIPH, MDK, MMP13, MSR1, MT3, MYOC, NAT2, NCF1, NDEL1, NPC1, NR1I2, OGN, PAPSS2, PCBP1, PEBP1, PGR, PLA2G4A, PLAU, PLP2, PMP2, PPARG, PPIA, PPP1R17, PRKG1, PRLR, PYGM, RAB11A, RAD51, RBM4, RGN, RGS4, S100A11, SCGB1A1, SCTR, SGK1, SI, SLC22A6, SLC22A8, SLC26A3, SLC36A1, SLC3A1, SLC4A4, SLC7A5, SLC7A9, SNRPA, SSBP1, STK17A, SULT2A1, SULT2B1, THBD, TLR3, TMEM109, TPT1, VDAC1, VDAC3, VLDLR, YWHAQ

Column: 41467_2020_20448_MOESM6_ESM.xlsx-Cluster_1-Unnamed_0
Caption: set to compare the SAN gene expression patterns between mouse and rabbit. We isolated 3**4**  Supplementary Data 4
Genes (55): ADH1A, ADORA1, ALDH1A1, ANXA1, APOD, AR, BGN, C3, CD38, CLU, COL1A2, CST3, CTSK, DBN1, DCN, FLNA, FMO1, FTL, GPX7, GSTM2, HAS2, HIF1A, HP, IGF1, IL1B, INHBA, INMT, KCNB2, LDHA, LGALS3, LPL, LUM, MAN1A1, MDK, MGP, MMP14, MMP2, OGN, PATZ1, PLA2G4A, PLTP, PLXNA3, PTGS1, RBP4, RYR3, S100A10, S100A11, S100A6, S100B, SELENOP, SLC38A5, SLC5A3, SOD3, TNFAIP6, TRIM5

Column: 41467_2020_20448_MOESM8_ESM.xlsx-Cluster_1-Unnamed_0
Caption: Then we isolated 29**6**  Supplementary Data 6
Genes (33): ACTB, ACTN1, ALDH1A1, APOD, CALD1, CALM2, CALM3, CCN2, CPE, CSRP1, EHD2, FTL, GSTM5, HSPB6, IL6, LHFPL6, LPAR1, MFGE8, MRGPRF, NDE1, PFN1, PFN2, PTGDS, RHOB, SH3BGRL, SLC25A6, SNCG, TAGLN, TPM4, TWSG1, UNG, VIM, ZFP36L1

Column: 41467_2020_20448_MOESM8_ESM.xlsx-Cluster_2-Unnamed_0
Caption: Then we isolated 29**6**  Supplementary Data 6
Genes (116): ABCB1, ABHD6, ACTG1, AIDA, APOBEC3G, AQP11, ARPC3, ARRB1, ATP1B3, AVPR1A, BAIAP2, CA2, CAPN2, CAV1, CCL2, CCL21, CD14, CDC42, CDC42EP4, CMTM6, CXCL3, CYP4F12, DCK, DDIT4, DDX5, EIF2S2, EIF4A1, ESAM, FAXDC2, FCGRT, FKBP1A, GDAP2, GFOD2, GJD3, GMDS, GNAI2, GPM6A, GPRC5B, GRN, GTF2H1, HIF1A, HOXB5, HPCAL1, HSD17B11, IFI16, IFI6, IFNGR1, IL15, IL1R2, IRF9, ITM2B, KLF4, KPNA2, LDHA, LPCAT2, MEST, MGAT4A, MIEN1, MON1B, NFKBIA, NOP58, NPDC1, NRAS, NRN1, PABIR2, PCNA, PLCXD3, POMP, PPARG, PPM1D, PSME1, PTMA, R3HCC1L, RAB5A, RAC1, RAP1B, RFC3, RFX5, RHOJ, RNASE11, RNF103, RNF125, RPL10, RPL18, RPL7, RPLP2, RPS11, RPS16, RPS19, RPS25, RPS4X, RPS6KA2, RPS8, RUNDC3B, S100B, SAMHD1, SLC10A1, SNX9, SQOR, SRSF7, SYT1, TCTN3, THAP5, TIMP3, TNFAIP3, TNFRSF1A, TOR1A, TPBG, TPM3, TPP1, TRIM13, TSPAN14, VAMP3, WARS1, ZFP30, ZMYM5
